Paper: PMC11830074
Gene lists read by software from the paper's tables and supplementary files (Rummagene). Names were converted to human gene symbols, whatever the organism studied; row order is not kept.

Column: 41420_2025_2339_MOESM2_ESM.xlsx-Table_S6-Table_S6_List_of_DEGs_related_to_negative_regulation_of_cell_cycle_down-regulated_by_IM_SenB_compared_to_IM_alone_GO_enrichment_analysis
Genes (127): HAUS1 DYNC1I2 ARID3A RBX1 KIF23 HSP90AA1 TFDP2 DLGAP5 WDR76 NDC80 ING4 CYP1A1 EGF PSMB3 CDC42 KAT2B TUBA4A CSNK1E DNA2 BIN1 PSMD10 BTN2A2 PCGF2 KLHL22 PTTG1 CDKN1B YAF2 MAD2L1 RRM2 RFC1 AURKA MELK INSR PSMB1 MTA3 PSMB5 SPAG5 DYNLL1 CDK2 DONSON ANLN PSMB4 CTDSP1 DCTN3 PCBP4 BMI1 PSMC2 RAB11FIP4 SPHK1 PSMA4 PSMB7 MSH2 HECA TIPIN STAG2 PPP3CA MCM5 PPM1A DYNLT3 RFC3 RAB11A AURKB PPP1CB KNTC1 TTK HMGN5 KANK2 BRIP1 TSG101 KIF14 PPP2R5B ZWINT RBBP7 SLFN11 VASH1 CDC25B UBE2B RRAGB CDK1 LIG1 PPM1D RBBP4 TYMS CUL4B TP73 BTG2 PSMA1 TAOK3 ABCB1 SMC3 IK CCNB2 PSMB6 PGGT1B OPTN INHA CTDSP2 PSMG2 PSRC1 RACGAP1 BRD7 UIMC1 DUSP3 NES PCNA CCNA2 PSMC6 CBX3 CENPE PSMC3 PSMA7 RPA3 FBXO5 RING1 GPNMB HBP1 TERF1 CUL3 PRKACA PRIM1 BUB1B ATF5 DUSP1 NAE1 PSMB2 CEP57 RAD21

Column: 41420_2025_2339_MOESM2_ESM.xlsx-Table_S6-Unnamed_10
Genes (125): TYMS KIF23 MTA3 NAE1 PSMC2 RBBP7 ING4 OPTN PPM1D KANK2 PSMB2 VASH1 PCBP4 PPP1CB BMI1 CDC25B TTK RRM2 PSMG2 PSMB5 PSMB6 CYP1A1 CTDSP2 RING1 PSMB7 CDC42 EGF SMC3 PSMC6 YAF2 PRKACA RAB11FIP4 DCTN3 PPP2R5B CENPE MELK PRIM1 PSMD10 FBXO5 TSG101 DYNC1I2 TFDP2 GPNMB STAG2 TAOK3 SLFN11 HBP1 DNA2 HAUS1 DUSP1 RBX1 PSMA1 HMGN5 TUBA4A CSNK1E RAB11A AURKA PTTG1 LIG1 BTN2A2 RRAGB ATF5 BTG2 CUL3 SPAG5 TIPIN KNTC1 CDKN1B BRIP1 PSRC1 CTDSP1 NES BIN1 DUSP3 ARID3A NDC80 DYNLT3 IK CDK2 UBE2B RACGAP1 KIF14 BRD7 MAD2L1 TP73 HECA ANLN SPHK1 MSH2 INHA DONSON CEP57 CCNB2 DYNLL1 RBBP4 PSMA7 PSMB4 PSMA4 TERF1 PSMB1 PCNA CBX3 PGGT1B ZWINT WDR76 CUL4B KLHL22 DLGAP5 INSR RPA3 KAT2B RFC3 AURKB ABCB1 PSMC3 CDK1 CCNA2 HSP90AA1 RAD21 RFC1 MCM5 BUB1B PPM1A UIMC1 PPP3CA

Column: 41420_2025_2339_MOESM2_ESM.xlsx-Table_S7-Table_S7_List_of_DEGs_related_to_negative_regulation_of_cell_cycle_up-regulated_by_IM_SenB_compared_to_IM_alone_GO_enrichment_analysis; 41420_2025_2339_MOESM2_ESM.xlsx-Table_S7-Unnamed_10
Genes (22): MYC MLXIPL CNOT11 PPP1R9B PNPT1 DHCR24 HMGA2 SMAD3 CAB39 GADD45A THBS1 PPP1R15A CNOT12 PML PLAGL1 TGFBR1 ZNF385A ID2 DAB2IP CDK6 RASSF1 MYBBP1A
